Source: Rummagene, which extracts columns of genes from supplementary tables. Genes are given as human symbols even where the study used another organism, and not in the table's order.

Genes (6): CCL2 CCL3 CRP IL10 IL17A MPO
Column: fimmu-14-1145840.nxml--Variables
Caption: calculation of the NPV turned out to be 93%. The PPV is 58.8% ( **Table 2**)  ROC curve analysis of serum laboratory markers to predict mortality of SARS-CoV-2 infectionIL-23IL-10TNF-αIL-10+IL-23+ TNF-αIFN-γIL-17CCL3MCP-1MPOCRP

Paper: PMC10239952
